Source: Rummagene, which extracts columns of genes from supplementary tables. Genes are given as human symbols even where the study used another organism, and not in the table's order.

Genes (18): ADRB2 C3AR1 CD180 CDK6 CX3CR1 DAB2 DHRS9 FCGR1A FFAR2 IL21R LAIR1 PRR5L PTPRO RHOBTB3 RUBCNL TIFA UBE2J1 ZNF703
Column: Data_Sheet_1.PDF-2-Unnamed_6
Caption: were reported as trauma associated genes (TAGs) in previous studies (Figure 6; see also **Supplementary Tables A6, A7**)  Click here for additional data file

Genes (13): CXCR2 CYP4F3 FKBP5 FLT3 GPR160 IL1R2 MGAM MME MMP25 MMP9 RFLNB SYCP2 ZBTB16
Column: Data_Sheet_1.PDF-2-midnight
Caption: were reported as trauma associated genes (TAGs) in previous studies (Figure 6; see also **Supplementary Tables A6, A7**)  Click here for additional data file

Genes (19): DDX60 EPSTI1 GBP1 GBP4 GBP5 HERC5 IFI44 IFI44L IFI6 IFIT1 IFIT2 IFIT3 LGALS3BP LY6E NEXN OAS3 RSAD2 SAMD9L SERPING1
Column: Data_Sheet_1.PDF-2-Unnamed_12
Caption: were reported as trauma associated genes (TAGs) in previous studies (Figure 6; see also **Supplementary Tables A6, A7**)  Click here for additional data file

Genes (17): AHRR CDKN1A CLU CTTNBP2 FUCA1 GPR183 GPR82 MAP3K6 MCTP2 MMP25 MS4A4A P2RY6 PLIN5 RGL1 RUNX3 SASH1 SEMA6B
Column: Data_Sheet_1.PDF-2-Unnamed_13
Caption: were reported as trauma associated genes (TAGs) in previous studies (Figure 6; see also **Supplementary Tables A6, A7**)  Click here for additional data file

Genes (19): DDX60 EPSTI1 GBP1 GBP4 GBP5 HERC5 IFI44 IFI44L IFI6 IFIT1 IFIT2 IFIT3 LY6E NEXN OAS3 OCA2 RSAD2 SAMD9L SERPING1
Column: Data_Sheet_1.PDF-4-brown
Caption: were reported as trauma associated genes (TAGs) in previous studies (Figure 6; see also **Supplementary Tables A6, A7**)  Click here for additional data file

Genes (18): CMTM2 CXCR1 CXCR2 CYP4F3 DAPK2 FCGR3B KCNJ15 LRRC4 MGAM MME MMP25 MMP9 PGA3 PPP1R3B PROK2 SLCO4C1 SYNE2 VNN2
Column: Data_Sheet_1.PDF-4-cyan
Caption: were reported as trauma associated genes (TAGs) in previous studies (Figure 6; see also **Supplementary Tables A6, A7**)  Click here for additional data file

Genes (17): ADRB2 CA2 CD180 CDK6 CX3CR1 DAB2 EPS8 FCGR1A HDAC9 HIVEP3 LAIR1 PRR5L PTPRO RHOBTB2 TIFA UBE2J1 ZNF703
Column: Data_Sheet_1.PDF-4-green
Caption: were reported as trauma associated genes (TAGs) in previous studies (Figure 6; see also **Supplementary Tables A6, A7**)  Click here for additional data file

Genes (12): ADCK5 DAPK3 DYRK1B GCHFR MMP17 MRPL23 MRPL28 MVD RETN SGTA TMEM160 WDR24
Column: Data_Sheet_1.PDF-4-pink
Caption: were reported as trauma associated genes (TAGs) in previous studies (Figure 6; see also **Supplementary Tables A6, A7**)  Click here for additional data file

Genes (18): AHRR CTTNBP2 FPR3 FUCA1 GFRA2 GPR183 GPR82 LRG1 MMP25 P2RY6 PLIN5 PRDM1 RGL1 RUNX3 SASH1 SEMA6B TMEM45B XYLT1
Column: Data_Sheet_1.PDF-4-purple
Caption: were reported as trauma associated genes (TAGs) in previous studies (Figure 6; see also **Supplementary Tables A6, A7**)  Click here for additional data file

Genes (18): ADGRE1 CLU DAB2 DSC2 FAM20A FLVCR2 GPRIN3 JAK3 KIFC3 MAP3K6 MCTP2 MS4A4A NRG1 SASH1 SLC39A8 SOCS3 VWA5A WASF1
Column: Data_Sheet_1.PDF-4-salmon
Caption: were reported as trauma associated genes (TAGs) in previous studies (Figure 6; see also **Supplementary Tables A6, A7**)  Click here for additional data file

Paper: PMC10326517
